Paper: PMC5686906
Source: Rummagene, which extracts columns of genes from supplementary tables. Genes are given as human symbols even where the study used another organism, and not in the table's order.

Column: 12881_2017_490_MOESM10_ESM.docx-0-Table_S5_Coding_variants_with_MAF_0_1_in_Iceland_shared_between_all_three_affected_family_members_4
Caption: variant calling and annotation and the genetic analysis performed in this study (Additional file **10**)  Coding variants with MAF < 0.1% in Iceland shared between all three affected family members. (DOCX 14 kb)
Genes (16): CNTN2, COBL, COL7A1, COPA, CYYR1, DENND2A, DHRS7, ELAC2, HRNR, NOL4, PREPL, RTF2, SESN3, SETDB1, SSC5D, TG
